Source: Rummagene, which extracts columns of genes from supplementary tables. Genes are given as human symbols even where the study used another organism, and not in the table's order.

Genes (473): ACAA1, ACAN, ACE2, ACHE, ACP5, ACVRL1, ACY1, ADAM12, ADAM22, ADAM9, ADAMTS15, ADAMTS8, ADAMTSL2, ADGRD1, ADGRE2, ADGRE5, ADGRG2, ADH1B, ADH4, ADM, AGER, AGR2, AGR3, AGRN, AGXT, AHSG, ALCAM, ALDH3A1, ALPP, AMBP, AMN, AMOT, ANGPT2, ANXA10, APCS, APOA1, APOF, AREG, ASAH2, ASGR1, ASGR2, B2M, B4GALT1, BAG3, BAIAP2, BAMBI, BCAN, BCHE, BGLAP, BPIFA2, BPIFB1, BPIFB2, BRK1, BSG, BST2, BTN2A1, BTN3A2, C1QA, C1RL, C4BPB, C5, CA14, CA5A, CA6, CA9, CALB1, CAPG, CBLIF, CCDC80, CCER2, CCL11, CCL14, CCL15, CCL16, CCL17, CCL20, CCL21, CCL22, CCL27, CCL3, CCL7, CCN1, CCN3, CCN5, CD207, CD209, CD248, CD27, CD276, CD300C, CD300LF, CD302, CD4, CD5, CD74, CD80, CD83, CD99, CD99L2, CDCP1, CDH2, CDHR2, CDHR5, CEACAM1, CEACAM16, CEACAM20, CEACAM6, CELA2A, CES1, CFH, CFHR5, CGREF1, CHCHD10, CHCHD6, CHGA, CHI3L1, CHRDL1, CHRDL2, CKAP4, CLEC14A, CLEC4A, CLEC4D, CLEC4M, CLEC5A, CLEC6A, CLMP, CNDP1, CNTN1, COL18A1, COL5A1, COL6A3, COL9A1, COLEC12, COMP, CPM, CPXM2, CREG1, CRELD1, CRHBP, CRTAC1, CSF1, CST3, CSTB, CTSD, CTSL, CTSO, CTSS, CTSZ, CXADR, CXCL13, CXCL16, CXCL17, CXCL9, CYTL1, DCBLD2, DCN, DLL1, DMP1, DNER, DPP6, DPY30, DSC2, ECHDC3, ECHS1, EDA2R, EDIL3, EDN1, EFCAB14, EFNA1, EFNA4, EGFR, ELN, ENPP5, EPHA1, EPHA2, EPHB4, EPHB6, F7, F9, FABP1, FABP3, FABP4, FAM20A, FAM3B, FAM3C, FAM3D, FAP, FASLG, FCAMR, FCRL5, FETUB, FGF21, FGF23, FGFBP2, FGFR2, FLT3LG, FOLR1, FOLR2, FSTL1, FSTL3, FTCD, FUOM, FURIN, GAST, GCHFR, GDF15, GFRA1, GGH, GGT1, GIPC2, GLA, GLO1, GOLM2, GP1BA, GP2, GPNMB, GPR37, GPRC5C, GRN, GRPEL1, GSTA1, GSTA3, GUCA2A, GUSB, HAVCR1, HAVCR2, HGF, HHEX, HJV, HLA-E, HNMT, HPGDS, HPSE, HYAL1, HYOU1, ICAM1, ICAM4, IDUA, IFI30, IGFBP4, IGFBP7, IGSF8, IGSF9, IL10RB, IL15, IL18BP, IL18R1, IL1RAP, IL1RN, IL2RA, IL36R, IL4R, IL7R, IMMT, INHBC, ISM1, ITGA11, ITGA2, ITGAM, ITGAV, ITGB2, JAM2, KHK, KLK10, KLK11, KLK4, KRT18, KRT19, KYNU, LAIR1, LAMP1, LAMP3, LAYN, LCN2, LDLR, LEP, LGALS1, LGALS3, LGALS4, LGALS9, LGMN, LILRB4, LIPF, LMNB2, LPO, LRIG1, LRP11, LRRC25, LTA4H, LTBP2, LTBP3, LTBR, MAD1L1, MAMDC4, MCAM, MDK, MEGF10, MEGF9, MERTK, MFGE8, MME, MMP12, MMP13, MMP3, MMP7, MMP8, MSLN, MSMB, MSR1, MXRA8, MYOC, MYOM3, MZB1, NAAA, NBL1, NCAM1, NCS1, NECTIN2, NEFL, NELL1, NELL2, NHLRC3, NOS3, NOTCH3, NPC2, NPDC1, NRCAM, NT5C1A, NTRK2, NTRK3, OCLN, ODAM, OGN, OSCAR, OSM, OXT, PAG1, PALM, PALM2AKAP2, PCBD1, PDGFC, PDZK1, PEPD, PGA4, PGF, PGLYRP1, PHLDB1, PIGR, PIK3IP1, PILRA, PLA2G15, PLAUR, PLTP, PNLIPRP1, POF1B, POMC, PON1, PON3, PRAP1, PRCP, PRND, PROC, PROK1, PRSS8, PSAP, PTGDS, PTN, PTPRN2, PTS, RAB6A, RARRES2, RBFOX3, RBP5, REG1B, REG3A, REG4, RELT, REN, RGMA, RIDA, RNASE1, RNASE4, RNASE6, RNASET2, RNF149, RRM2, SCARB2, SCG3, SCLY, SCPEP1, SCRG1, SCT, SEL1L, SELENOP, SERPINA6, SERPINA7, SERPIND1, SFRP1, SFTPA2, SHISA5, SIGLEC1, SIGLEC10, SIT1, SLC39A14, SMOC1, SMPD1, SOD2, SORCS2, SOST, SPINK1, SPINK4, SPINT1, SPON1, SPON2, SPP1, SSC4D, SSC5D, ST6GAL1, SULT2A1, SUSD5, TAFA5, TFF1, TFF2, TFF3, TFPI2, TG, TGFA, TGFB1, TGFBR2, THBD, THBS2, THBS4, THY1, TIMD4, TIMP1, TMPRSS15, TMPRSS5, TNF, TNFRSF10A, TNFRSF10B, TNFRSF11A, TNFRSF11B, TNFRSF12A, TNFRSF13B, TNFRSF14, TNFRSF17, TNFRSF1A, TNFRSF1B, TNFRSF4, TNFRSF6B, TNFRSF9, TNFSF13, TNFSF13B, TNR, TPP1, TREM2, TSHB, TSPAN8, ULBP2, UMOD, UPB1, VASN, VCAM1, VSIG2, VSIG4, VWA1, VWC2, WFDC2, WFIKKN1, WFIKKN2, XG, YAP1, ZBTB17
Column: ADVS-12-2410160-s002.xlsx-Table_S15-Unnamed_2; ADVS-12-2410160-s002.xlsx-Table_S18-Unnamed_2; ADVS-12-2410160-s002.xlsx-Table_S21-Unnamed_2; ADVS-12-2410160-s002.xlsx-Table_S23-Unnamed_2; ADVS-12-2410160-s002.xlsx-Table_S25-Unnamed_1; and 3 more

Paper: PMC12021123
